Paper: PMC10956758
Source: Rummagene, which extracts columns of genes from supplementary tables. Genes are given as human symbols even where the study used another organism, and not in the table's order.

Column: pone.0300461.s004.xlsx-Sheet1-Unnamed_6
Genes (25): RDH13 PIGV PKNOX1 TUBGCP6 KLC1 GPRASP3 BTD MAN1C1 RPLP0 PLXNB2 CCND3 GPHRB UBC ITGB1 CERT1 PLEC ZCCHC17 SHMT1 EEF1G CCL5 LTBP3 GRINA BACE2 WAC DNAJC4

Column: pone.0300461.s004.xlsx-Sheet1-Unnamed_19
Genes (15): MED20 NLRP2 PXN UBC ZCCHC17 WAC SELENOO ANKRD28 PKNOX1 GPHRB PLEC SHMT1 AHNAK ARID1A HMGCR
